Source: Rummagene, which extracts columns of genes from supplementary tables. Genes are given as human symbols even where the study used another organism, and not in the table's order.

Genes (12): ANG, ANGPT1, CCL2, CHI3L1, CRP, CSF2, IFNG, IL22, IL3, MPO, PTX3, SERPINE1
Column: jpm-13-00038.nxml--Cytokine
Caption: **Table 4**  CKD-associated cytokine biomarkers identified as common and specific between males and females, based on experiment series 3APOA1ANGANGPT1ANGPT2C5CD3CHI3L1CFDCRPFLT3LGCSF2GH1ICAM1IFNGIGFBP2IL3IL8IL22KLK4CCL2CSF1MMP9MPOSPP1PDGFAPTX3RETNSERPINE1VEGFA

Paper: PMC9863148
